Paper: PMC12516055
Gene lists read by software from the paper's tables and supplementary files (Rummagene). Names were converted to human gene symbols, whatever the organism studied; row order is not kept.

Column: mmc1.docx-0-Gene; mmc1.docx-1-Gene
Genes (6): MMP9, FLT4, GAPDH, MMP2, MMP14, PROX1
